Gene lists read by software from the paper's tables and supplementary files (Rummagene). Names were converted to human gene symbols, whatever the organism studied; row order is not kept.

Genes (10): ACE2, ALB, CRP, HBA1, IL6, LDHB, RPS6, SUMO1, UBC, UBQLN1
Column: mmc1.xlsx-Sheet1-NODE1
Caption: Multimedia component 1

Paper: PMC8631048
